Paper: PMC8820229
Source: Rummagene, which extracts columns of genes from supplementary tables. Genes are given as human symbols even where the study used another organism, and not in the table's order.

Column: v1.xml-Table_3-Unnamed_0
Genes (8): SMARCA4, IL1B, CTNNB1, TGFB3, EIF2AK2, BMP2, EHF, PLAG1

Column: v1.xml-Table_3-Unnamed_4
Genes (8): ERG, TGFB1, PRKCD, SYVN1, STAT3, HIF1A, TP73, IL1A
